Paper: PMC7778541
Source: Rummagene, which extracts columns of genes from supplementary tables. Genes are given as human symbols even where the study used another organism, and not in the table's order.

Column: jcav12p0860.nxml--Gene_name
Caption: As an ubiquitin E**3**  Details of 46 candidates for interacting with DTX3FLNASVILSPTBN1CLTCFLNBARPC2PARP1PDZD8HNRNPH1HNRNPURPL4IQGAP1ATP5F1AEEF2MYO5AHNRNPA1RPS8RACK1IMMTRRBP1EFHD2HEL-S-55PFN2ATP5BPRKDCTRIM21GANABAHNAKRPL7AMYL6BTRA1RBMXRAC2RPL12RPS13RPL7XRCC5RANSLC25A3NDUFAF5FLOT2FLNCTUFMDLSTITIH2HSP90AA1
Genes (45): RAC2, HNRNPA1, ATP5F1B, ATP5F1A, SLC25A3, RPL7A, AHNAK, FLOT2, HNRNPH1, HNRNPU, ARPC2, EEF2, PRDX5, RPS13, SPTBN1, GANAB, PRKDC, PFN2, PDZD8, RPL12, RPL4, RPS8, ITIH2, EFHD2, HSP90AA1, IMMT, RAN, TUFM, RBMX, NDUFAF5, MYO5A, CLTC, RRBP1, TRIM21, MYL6B, RACK1, FLNA, FLNC, XRCC5, FLNB, SVIL, DLST, IQGAP1, PARP1, RPL7
